Source: Rummagene, which extracts columns of genes from supplementary tables. Genes are given as human symbols even where the study used another organism, and not in the table's order.

Genes (6): HAS1, HAS2, HAS3, HEXA, HYAL2, TNFAIP6
Column: 13075_2021_Article_2588.nxml--Genes
Caption: TNF-α was significantly increased in OA (median ± IQR 1**5**)  Cytokine and chemokine concentrations (ng/mL) in synovial fluidTNF-αIL-1βCCL2CCL3CCL5CCL11

Paper: PMC8377964
